Paper: PMC13757502
Gene lists read by software from the paper's tables and supplementary files (Rummagene). Names were converted to human gene symbols, whatever the organism studied; row order is not kept.

Column: mmc1.docx-0-Abbreviations
Genes (10): CXCL8, CD86, IFNA1, IL2, IL1B, CD80, IL6, TNF, CCL20, CCL2
